Gene lists read by software from the paper's tables and supplementary files (Rummagene). Names were converted to human gene symbols, whatever the organism studied; row order is not kept.

Genes (1288): SCGB3A1, MPC1, IL18R1, KLKB1, BLK, LILRB1, SLC4A10, HPS5, KDM8, TECTA, TRIM58, CTNNA3, CXCL14, RNF152, NRG3, ANO1, MX1, SLC17A8, FXN, SPINK2, ALKAL1, DSCAM, PRAM1, CSAD, TJP2, CABP4, TRAPPC3L, OGDHL, TLR4, CYP2C8, EGR1, ERRFI1, CD207, C8B, FAM163B, ACSM3, TKFC, EPB42, TFPI2, IRF8, ESR1, TAS2R60, WNT7B, CD79A, HBA1, KCNJ13, TNFRSF17, ARID3C, LRRN4, ADGRB3, KLK11, LRRTM4, MT-CO1, NMUR1, CLDN34, IL1RAPL2, SVEP1, PLP1, CFI, SELP, ASS1, L1CAM, NUDT10, HS3ST3A1, GPRASP1, KIR3DL1, C1R, GJB3, RNF180, C5AR1, SLC18A1, C8A, SLC27A2, SIGLEC5, LONRF1, SCD5, IPCEF1, FGR, DHODH, AKR7A3, SDR16C5, TMEM71, MT-ND3, SYTL5, AFM, CDKL2, ERLIN1, DUSP2, SERPINE1, APOH, CCDC42, COL19A1, TIAM1, LHX2, KRT6C, TTR, NR3C2, PLEK2, HABP2, TSLP, CILP, SIK1, BCKDHB, CD302, PRKAR2B, MASP1, HAS2, HERC5, MT1F, AOC1, ATOH7, PTGIS, CXorf66, TBX15, ACAT1, TBX20, DUSP1, JCHAIN, CSF3, PADI4, PRSS22, RCAN1, OIT3, PHYHD1, LYVE1, C7, FOXO1, ADARB2, LECT2, NFKBIZ, ATP13A5, RALYL, MT-ATP8, NTF3, ATP11C, NSUN6, NR4A2, MCL1, CCDC196, DMRTA1, SELE, GRIK3, GCKR, MYC, MTUS2, XG, NTRK3, TMEM82, CD4, GLUD1, DLC1, NR4A1, MXRA5, RANBP3L, SERPINB2, APOBEC3A, CXCR5, ART3, SPP2, COL20A1, AMBP, MAP2K1, APOF, STK32A, PMP2, SLITRK2, OSM, PHGDH, SOX6, NLRP12, FPR2, CYP2C19, PLAC8, SLC7A8, KMO, FPR1, SEZ6L, PLIN1, NUGGC, CD300E, FOSB, CLEC1B, SLC5A1, PNRC1, NGFR, SAMD5, ADRA1B, SORD, HAND2, SGK1, PLAC1, FAM13A, CXCL2, NFAM1, ALDH6A1, PBLD, SLC7A4, ACADL, IGFBP3, TRMT9B, ERBB4, PTGDR, NUPR2, MT1E, CREB3L3, LCAT, LDLR, HPGD, PHACTR3, LRRC4, BNC1, FITM1, SLC22A1, CXCL12, USP43, NIBAN3, TRIB1, PTGS2, AGTR1, B3GALT2, TDO2, SACK1B, CYP4A11, DNAJC12, PIM1, GLS2, MT-CYB, CLEC12A, CYP1A2, MPEG1, RHOB, FOS, VSIG4, C21orf91, ADRA2B, PHLDA1, ACAA1, NXF3, LEAP2, FOXP2, FCAR, SLC22A10, NPY5R, TCF21, CMTM6, ORM2, VGLL1, ST8SIA6, LRRN1, SLC39A5, CES3, XKR4, BMP5, DUSP14, ORM1, C5orf52, ALDH1B1, EPHX2, MYL3, UROC1, GNMT, LRAT, SLC13A5, SERPINA10, SLC38A4, ZNF536, ERMN, GRIN2B, BACH2, DMGDH, NFIL3, CLC, GPHN, DUSP5, JUND, SLC6A20, PLCZ1, CNR2, BHLHE40, NAT1, PLCB2, IL18RAP, INHBC, BHMT, ACOX2, SEMA3E, STAB2, ADGRG7, SMIM35, FCHO1, CALML3, GRHPR, FGG, NIPAL1, CLEC7A, FRMD6, HS3ST3B1, SERPINF2, UGT2B10, IL1B, MMUT, AXL, CNDP1, ERVFRD-1, ADRA1A, STAB1, PNPLA7, MEP1B, CYP2C9, AJAP1, NPY1R, UGP2, CYP4F2, IL20RB, CALN1, MYO3A, CETP, SPART, CA2, RETREG1, SLC27A5, TEKT2, ACAD11, LIPG, DLEU7, TNFRSF11B, SLC27A6, ZG16, TENT5A, BCHE, LEFTY2, CELA1, GABRA4, CMTM5, OR13C5, CSRNP1, ACER1, GPM6A, GPR65, MMP27, TNXB, ST3GAL6, ASPA, LINGO2, ALPL, ST6GALNAC1, ETS2, RGS18, FOXF1, KCNA3, TMEM100, ANKRD55, IYD, AKR1D1, DSE, AHSP, GNE, NKX3-1, COL6A6, PLK3, IL6, C1RL, NCOA7, CD274, MBNL2, CCN1, AWAT2, CAMK4, EOMES, CYP2D7, GYS2, IFI6, RBMS3, KLF10, FCGR3B, MBL2, GALNT14, PAK5, PKHD1L1, SLC45A3, EPCIP, ACVR1C, TMPRSS11D, CCL4, SERPINB9, SLC17A2, IL10, SPIC, MRO, PTN, FAM163A, DBH, MMP19, CYS1, HHIP, LYPD6B, CFAP251, LIPN, SLCO1B1, FREM2, GPR82, OMG, MPO, SPTLC3, CD244, MPPED1, MAT1A, SHISAL1, BCL2A1, TRPM8, SOCS2, EPGN, FHL2, TMEM220, SIGLEC10, HCAR2, FOLR3, SCP2, PXDC1, TEK, TTC36, RPS6KA6, RSPH10B2, SMPD3, FAM3D, TREML2, PTGER2, MAN1C1, NTRK2, DNASE1L3, ZC2HC1C, CNGA1, ZFP36, MEFV, INMT, JUNB, ADORA3, MT1B, CBLN2, ATF3, FTCD, ACADSB, CCBE1, CRHBP, DHRS1, CLEC4G, NCAM1, MFAP4, DACH1, SERPINB8, IP6K3, AVPI1, SIGLEC9, AMN, MARCO, SLC16A4, FGFBP2, SCN7A, CLDN10, PLG, GRAPL, NKAIN3, LTK, PON3, PRSS21, FFAR3, OLFML3, MAFF, AGXT2, TSPYL5, PEAK3, GPR15, WEE1, FGF10, PCDH10, GDF2, SLC9A9, MAMDC2, TMPRSS13, ACOT12, FHL1, PLPP3, NRG1, BICDL2, GLYATL3, CR1, RIPOR3, FLRT2, GBP1, CRTAC1, SIRPD, TRDN, THRSP, MT1HL1, GADD45B, CEACAM8, CYP8B1, EPHA2, RBM11, ABCG4, TDRD1, GATM, CD164L2, MTHFD2L, HPX, WDR72, PROM2, RSPH10B, KIR2DL1, MS4A1, A2ML1, CLEC17A, STEAP3, N4BP2L1, KIRREL3, RET, SPATA6L, DNAJC25, PTPN13, DSG3, CFP, APCS, MT2A, VWDE, SACK1E, C1orf162, PPP1R3B, FCN2, CTH, SLC1A1, CCDC3, HSD17B13, TMEM252, CCL14, EGR2, LGI1, ITGA9, FBXO40, AZU1, ECHS1, BHLHA9, HP, LCN10, SUCNR1, CDH19, PLGLB1, SAMSN1, FAM180A, FOXD3, ZEB2, SULT1A2, SKAP1, LRRN3, BMP10, AKAP3, TH, HMOX1, CLTRN, RCVRN, NIPAL4, PCK2, ARHGEF26, PVALB, ADGRE1, KRT16, SLC14A1, TMPRSS4, GGT6, OR2W3, SLC25A47, ANTXR2, DEPDC7, ALDH2, ABCA8, HAAO, GNAO1, DUSP6, KCNE1, NPBWR1, RNASE3, KLHL15, SLC9B2, APOA1, FCN1, SIRPB1, ADK, KLF6, CES5A, ECM1, LOC102724971, KLHL33, MLYCD, KRT6A, SRD5A2, SYT9, EGR4, TSPAN7, PON1, PRIMA1, CEACAM3, C10orf71, TGFA, MAG, DEFA3, SPATA22, PGM1, CLEC4D, SLC39A12, SPSB4, FCGR3A, HGF, CYP26A1, PTH1R, MYO16, TPH2, KRTAP1-1, SAMD11, PIK3C2G, ALDH1A3, CLEC12B, MMP8, FGD2, CD1D, ID2, GPR87, SGMS2, IL1RAP, ASPG, NOCT, C1QTNF7, IL2RB, AMPD1, SIGLEC7, NRXN1, CD69, DPPA4, KAZN, ADAMTSL2, WNT10A, SAA4, KCND3, IGF1, C9, CDA, CISH, SCRG1, MFAP3L, CCK, MT-ND2, PCSK2, LILRA6, GSG1L, CDH4, SATB1, ITGAD, C6, SLA, LILRA5, LIPC, CNTN4, HSD17B6, MOGAT2, TMEM132E, MMRN1, KDM6B, ARK2C, THBS1, MT1H, VSTM1, SNCA, ZNF831, XCR1, PGA3, TCN1, DIRAS3, UGT2B7, SAMD12, ANGPTL7, GLYAT, ADAMTS13, MT-ND4, PGLYRP1, CD200R1, PLSCR4, WFDC1, DOK6, DCUN1D3, SACK1F, RIPK4, MYOT, GC, MT-ND4L, SLC38A2, SERPINA3, PZP, MRC1, MIP, DPYS, CCT6B, DTHD1, ABCC9, INS-IGF2, GJB2, SLC39A14, FCN3, LIFR, CPN2, GOLGA6B, CCL23, ADAMTS1, RGS4, GADD45G, SPRY2, NCAM2, SPSB1, HAMP, EHHADH, CD180, NAAA, NDNF, MSRA, RNF150, TCEAL7, RD3L, PDE6G, GCGR, RGPD4, KRT14, FMO2, SYDE2, FAM229B, CYP3A7, ART5, GNPNAT1, DHRS7C, RGS8, ALAS1, JDP2, SLITRK6, TRPV4, EGR3, VNN1, ZBTB21, EXPH5, LILRA1, CMTM2, BMPER, SYT4, MYH6, PEMT, SRPX, ALKAL2, CCR1, IFI44L, A4GNT, CXCR1, ZDBF2, SLC28A1, PPBP, MT1M, SLC16A5, SLC6A19, PDK4, KIF19, LAMC2, NPAS4, CA3, SERPINA11, TMEM154, GRHL2, FANCC, GAREM1, MLIP, HAO2, NNMT, RXFP1, CARMIL3, FCRL1, THEMIS2, HMGCS2, ADH1B, MICU3, RIT2, GIPC2, PTCRA, AQP7, FCRL2, SERTAD1, GBP7, MYL2, F9, FLT3, IRF4, TIMD4, TNN, THBD, ANXA10, MTHFD1, SFTPD, PELI2, IL33R, RETN, A1BG, MCC, IL5RA, DTX1, B3GALT5, RNF212, DES, SFRP5, GNA14, SLC25A25, LILRB5, PLIN2, NAMPT, FMO3, SH3GL2, CYP2E1, TCIM, KLRF1, KLRD1, PDE2A, FOSL1, SIGLEC11, HK3, PRR18, C1QB, ATP13A4, MCEMP1, C1QC, PITPNM3, WNT7A, FGL2, KHK, SIGLEC1, FGF23, SLC16A2, KLHL14, CD160, LILRA2, SOST, JUN, GPD1, TEX26, BCO2, ACSM5, GNG5B, SLCO1B3, SLC46A3, CACNG7, ALLC, SLC31A2, CFAP206, XAGE3, GCH1, GLP2R, RSAD2, SPMIP5, EPB41L4B, CAMP, SLC35D1, MS4A3, CYP4V2, PLD5, CCDC71L, BMP3, ADH4, TBXA2R, PEX11G, ERN2, CBS, MS4A4E, TSPAN11, SYNE1, CFAP74, GPR180, VIPR2, MFSD2A, SHBG, TACSTD2, SLC4A1, GBA3, KRT4, C11orf86, SLCO4C1, ETFDH, SYT10, C1QTNF1, MS4A7, FBP1, SYCP1, VWA2, MEGF10, ITIH1, AOX1, PCK1, TCHH, CCL3, SSC5D, SLITRK3, RNF125, RLN2, RASGEF1B, CP, PRELP, MT1X, IGFBP1, ZPBP, RCL1, ALAS2, C11orf96, TNR, COMT, LRG1, CEBPD, ARHGAP20, SOWAHC, PANK1, RASGRP4, CACNG6, CCL4L2, MT-ND6, SAA2-SAA4, BMPR1B, SIGLEC8, TMEM26, SAA1, HBA2, FREM1, RSPO3, ITLN1, KLK10, ANXA3, SLAIN1, FEZ1, SLC39A2, MT-ND1, PI16, ADH1C, C14orf180, MUCL3, CXCR2, HAO1, CHRM2, TNF, KLF4, ATAD3C, KCNJ15, IL13RA2, GDF6, PM20D1, CCN6, AGL, COL25A1, FAM149A, KANK4, ASCL1, P2RY12, VWC2, DPEP2, NCR1, SRD5A1, CYP39A1, NLRP3, FXYD1, ATF5, GPR146, CLDN8, MYOM2, STARD5, CD226, ABAT, RND3, TUBB1, KCNJ16, GPRC5A, HSD17B2, ALDH8A1, SOCS3, HDC, STX11, LRRC55, ALDOB, SIGIRR, ATOH8, PAMR1, PABPN1L, GLOD5, SIGLEC16, GABRP, AMPH, MAN1A1, COLEC10, PLCXD3, SPTBN2, CYP4A22, SLC2A2, CYP3A43, SAA2, PDE7B, CD163, FGB, CITED2, NR0B2, LIPJ, ARHGAP10, HOGA1, PALM2AKAP2, CAND2, AMHR2, FERMT2, TNFSF11, BLNK, BPI, ADGRA1, PCDH19, PHOSPHO1, HBM, CASR, IL7R, AREG, PPEF2, GAS1, ZAN, OXT, CIMAP1C, MT1A, ANGPTL6, CD14, FGL1, SLC25A48, LYPD2, SVOP, TAGAP, C2CD4B, HBD, MT1G, RAB25, ANXA8L1, NAT2, MT-ND5, GRM8, GZMK, CCL2, ACKR5, CRP, BDH2, NOG, IGLON5, BEX1, CDCP1, GBP5, BEND2, DNMT3L, ADGRG6, GRAMD1C, PWWP3B, INSYN2B, RBBP8NL, GABRA5, GPRIN2, KIR3DL2, FOLH1, HMGCL, HBB, ADGRA3, ST6GAL2, MAP2K3, ZFAND5, PPARGC1A, NRK, ENO3, FRMD4B, ADGRE3, CD38, CR1L, SORL1, TUBE1, AADAT, CPNE6, KBTBD11, NEGR1, ADH6, GOT2, CYP2B6, SHPK, PTGIR, SRGN, FETUB, RSPO1, PKD1L3, ADH1A, GABRG1, VIPR1, EVA1A, NRBF2, MT-ATP6, POU6F2, TMEM200C, GATA3, IDO2, ZFP1, KRT83, CD5L, AVPR1A, PF4, WNT2, SCIMP, PNMA2, P3H2, HEMGN, YPEL2, NDRG2, C11orf21, HGFAC, SLC5A7, PROM1, TCEAL2, PROZ, ID1, CMPK2, TENM3, PLGLB2, DPF3, PDGFRA, DPT, PGLYRP2, PRUNE2, ST18, CLEC4E, CPEB3, SPRYD4, CLIC6, FBXO15, CDHR2, NDST3, CYP2A6, GP6, HMGCLL1, CAT, NR4A3, TERB2, CLRN3, ACADS, FCRL6, RDH5, ADGRG4, PIK3R5, FABP1, GHR, AZGP1, EYA2, ALB, AGBL4, GLYATL2, SCML4, PLPP4, SFRP1, PLXNA4, ANXA8, IER2, PRODH2, STEAP4, CLEC4C, CROCC2, TMPRSS2, KLRK1, TPPP2, S100A12, KRT5, SCARA5, EPHB1, SFTA2, KCNK17, NOL4, KCNJ10, CHST4, NCKAP5, CLEC9A, SLC19A3, RDH16, IL1RN, CWH43, PCDH9, SDC4, MS4A6A, EPHA7, C9orf72, DPEP3, P2RY13, IDNK, LRRC19, ROBO2, KRT36, CDC37L1, IGFBP4, BBOX1, KCNN2, CFHR3, GSTZ1, TMEM132C, MED12L, SGCA, KIR2DS4, CCR9, SERPINA4, TAC1, NEUROD6, LDHD, FRMPD4, SULT2A1, COLEC11, ACAA2, IL20RA, SLC8A1, CD300A, EHD3, GSTM5, BGN, AQP3, LY6E, SH2D1B, LRCOL1, CCL3L3, FFAR2, WNT11, TFF2, GPR83, ASPDH, AGPAT2, RAG1, TRPV6, GASK1A, LRRC4C, BEND4, ACSL1, IL33, IGFALS, RFPL1, CPED1, PDCD1LG2, EDNRB, NR1I2, S100A8, RIC3, DYNLT5, CSF3R, VMO1, ACACB, LRRTM1, CEACAM6, SULT1E1, CRYGN, EFNB3, ZNF80, ERICH3, GLYATL1, DEFA4, IFNL1, CYP3A4, PLA2G4A, FCGR2B, SERPING1, LPA, CLEC4M, CBFA2T3, KRT6B, FAM110C, LILRA4, BRINP2, SLC10A1, C1S, SARDH, WDR17, SLC28A3, PROK2, KLF11, DUSP10, MFSD6L, PDZRN4, SIGLEC14, DCN, IVD, GGT5, ZFPM2, FGA, UPK1B, CEACAM4
Column: Table_2.xlsx-Down_DEGs-Symbol
Caption: and 2,220 down-DEGs were found in the tumor compared with adjacent normal tissues ( **Table S2**)  Click here for additional data file

Paper: PMC9792092
